Paper: PMC5632755
Gene lists read by software from the paper's tables and supplementary files (Rummagene). Names were converted to human gene symbols, whatever the organism studied; row order is not kept.

Column: fimmu-08-01245.nxml--Target
Caption: such tumor-targeting mAbs with more in clinical development for conditions outside of cancer (Table **1**)  Direct-targeting monoclonal antibodies (mAbs) currently approved for use in oncology settingsCD20EGFRHER2CD30CD38GD2CD52PDGFRα
Genes (5): CD38, CD52, EGFR, ERBB2, TNFRSF8
